Paper: PMC7383238
Gene lists read by software from the paper's tables and supplementary files (Rummagene). Names were converted to human gene symbols, whatever the organism studied; row order is not kept.

Column: mmc5.xlsx-A_-_GEO-Thiecke_Wutz_et_al_Table_S4_ChIP-seq_datasets_used_in_the_analysis
Caption: See **Table S4**  Table S4. ChIP-Seq Datasets Used in the Analysis, Related to STAR Methods(A) Datasets downloaded from Cistrome / SRA. (B) Datasets from the ENCODE project
Genes (35): AFF4, BACC1, BDP1, BRD4, BRF1, BRF2, ELL2, EMSY, FOXK1, GABPA, GATAD1, GATAD2A, GATAD2B, GTF2B, GTF3C1, HCFC1, HJURP, LIN9, LRWD1, MBD3, MYBL2, MYC, PHF8, POLR2A, POLR2B, PWWP2A, RELA, RPA1, RPA2, SGF29, TASOR, THAP1, YY1, ZBTB17, ZNF143

Column: mmc5.xlsx-B_-_ENCODE-Thiecke_Wutz_et_al_Table_S4_ChIP-seq_datasets_used_in_the_analysis
Caption: See **Table S4**  Table S4. ChIP-Seq Datasets Used in the Analysis, Related to STAR Methods(A) Datasets downloaded from Cistrome / SRA. (B) Datasets from the ENCODE project
Genes (19): CHD2, CTCF, DEK, EP300, EZH2, GTF2F1, H2AZ1, KAT2A, MAFF, NFYB, POLR2A, RAD21, SMC3, TBP, TCF7L2, UBTF, USF2, ZHX1, ZZZ3
